Source: Rummagene, which extracts columns of genes from supplementary tables. Genes are given as human symbols even where the study used another organism, and not in the table's order.

Genes (9): CSNK1E, FER, GAK, IL6, PGAM5, PTPRJ, PTPRT, SLC12A7, SNTA1
Column: pone.0189116.s003.docx-0-Protein
Caption: each concentration point within the linear range and the range averages, is provided in **S3 Table**  Calculated percent coefficient of variation (CV), expressed as the percent relative standard deviation (standard deviation divided by the mean) for the best peptide (lowest detected concentration with a linear response) per target protein in the 11-plex assay.(DOCX)  Click here for additional data file

Paper: PMC5810979
